Paper: PMC8610383
Gene lists read by software from the paper's tables and supplementary files (Rummagene). Names were converted to human gene symbols, whatever the organism studied; row order is not kept.

Column: ijgm-14-8495.nxml--Key_TF
Caption: and CXCL10 were the key targets of the transcription factors IRF7, IRF3 and IRF1 (**Table 1**)  Key TFs of Hub GenesRELANFKB1IRF7IRF3IRF1
Genes (5): IRF1, IRF3, IRF7, NFKB1, RELA
